Paper: PMC7961007
Source: Rummagene, which extracts columns of genes from supplementary tables. Genes are given as human symbols even where the study used another organism, and not in the table's order.

Column: 41419_2021_3530_MOESM2_ESM.xlsx-Supplementary_Table_2-Table_S2; 41419_2021_3530_MOESM1_ESM.xlsx-Supplementary_Table_1-Table_S1
Caption: this article unfortunately contained a mistake. In the original publication, Supplementary Tables 1 and **2**  Supplementary Table 2
Genes (44): POLA2 NCBP2 SEPHS1 MRPL39 FABP5 CNOT12 RAC3 ATP5F1C U2AF2 SH3GL3 TIMELESS PDE7A PACSIN3 ADSL IL27RA EIF2B5 RFXANK CCT6A EFNA4 DGKZ PIGA FANCL GFRA3 WBP11 COPS3 DONSON NDUFS8 PCP4 PPAN CLNS1A ZNF408 LRFN4 GRK6 ACBD6 WDHD1 CHEK2 SNRPC RP9 BANF1 TRAP1 MT3 PRPF18 CRABP2 INCENP
